Source: Rummagene, which extracts columns of genes from supplementary tables. Genes are given as human symbols even where the study used another organism, and not in the table's order.

Genes (125): SIN3B CDK8 SMC3 MED1 KDM6A MED23 BCOR SMARCC1 RAD51D MED14 MED9 RYBP PRKAB2 SSU72 HTT SIN3A MED4 IKZF1 RBBP4 MED26 CTBP1 EHMT2 MLLT3 SNRPB2 MED27 PBRM1 KDM5C CDC5L STAG2 BAZ1B CHD3 IKZF4 NCOA6 WAPL SMARCC2 CDCA5 MED10 SETD2 ERG NANOG RWDD2B BCL6 RAD21 IKZF5 NOTCH1 SMARCD1 GTF3C5 GLI3 MED6 RNF2 HDAC1 CTBP2 ARID2 MED28 SF3A3 CDK19 CRBN KMT2D NACC1 KDM2B SF3B6 RBPJ TCERG1 PHF5A SF3A1 SNRPA MED19 MCM2 MED25 PUF60 MED17 CCNC CIC H3C1 PCGF1 MED11 ASH2L MED16 MED7 SMC1A NKX2-5 TOP1 UBE2I PCGF3 THRA MED8 ESR1 NOTCH2 JAG1 SREBF1 SP1 PPP1R8 MED30 PHF6 SF3B2 FBXW7 MED29 WWOX RBM17 PRPF31 TBX5 PDS5B DLL1 MED15 PDS5A GSK3B SNRPA1 SNRPD3 YAF2 SMARCE1 PPARGC1A MED18 VDR SOX9 SRF MED12 PAXIP1 SF3B1 CHD4 DCX RPS2 SF3A2 WDR5 MED20 USP7
Column: ijbsv13p0748s5.xls-Supplementary_Table_5-3-Supplementary_Table_5-3_Nodes_in_Cancer_related_protein_interaction_network_of_PRKD3
Caption: Supplementary Table 5  Click here for additional data file

Genes (125): CPAP RBM17 RBBP5 BCL6 MED29 SMAD3 RING1 CRBN MED1 SNRPD1 BCOR SNRPA MED9 SF3A3 SRF SNRNP200 PCGF1 MED7 SETD2 DDX42 H3C15 MED13L KMT2D SF3A1 MED15 MED22 JAG2 STAG2 MED10 SSU72 YAF2 SF3B4 MED8 HDAC2 CCNC MED27 SMARCD1 CHD3 H3C1 KDM2B MED14 GTF3C5 NKX2-5 SF3B6 MED20 RAD21 NOTCH2 SMARCE1 SMC3 SMC1A RBPJ SMARCC1 DLL1 MED23 PPP1R8 WAPL RBBP4 SMARCC2 USP7 GMCL2 RPS2 MED13 MED31 CTBP2 MED17 SNRPD3 CDK8 POLR2A RYBP NANOG SF3B1 TBX5 SART1 E2F6 CHD4 SNRPD2 WDR5 NCOA6 MED11 EHMT2 PRPF31 PAXIP1 RAD51D SF3B3 CDK19 MED30 SF3B5 RNF2 PDS5B MED16 JAG1 MED12 GSK3B IKZF4 MLLT3 SF3A2 SNRPA1 PDS5A SIN3A KDM6A MED21 SIN3B FAM50B MED24 HTT IKZF5 MED28 MED26 MED4 IKZF1 PHF6 MED25 PHF5A MAX ARID2 SF3B2 ATOSB GLI3 DCX ASH2L HDAC1 SOX9 MED18 PBRM1 MED6
Column: ijbsv13p0748s5.xls-Supplementary_Table_5-3-Unnamed_2
Caption: Supplementary Table 5  Click here for additional data file

Genes (1594): MARCKS JMJD1C MAP1S MAPRE1 LARP7 ATF7IP ARAP1 ZBTB21 MAP3K4 GOLGA4 NR2C2 PCBP2 TTC1 STAG1 MYO9B NCOA7 OBSCN MAP3K2 AHNAK DIDO1 ARK2N RBM26 ARMC10 ALYREF COIL RBL1 KDM6A SEC31A ADSL UIMC1 CCDC25 MECP2 FYTTD1 ENSA HDAC4 REPS1 RAD51AP1 EML3 NSMCE2 CRTC2 SQSTM1 REST NCAN EEF1A2 AGAP2 SART3 IWS1 SF3A1 SAP30BP TRIP12 GRK5 CKAP5 LYN THOC5 YTHDF1 DDX20 SLIRP CEP43 CTPS1 RIOK3 RIOK1 FAM199X TIPRL CHAMP1 NUP98 HNRNPA1 CREB1 EIF2A CDYL CEP97 SAP130 CCNB2 CDC37 UBE2O POLR3A PTPRF EPS15L1 PPIP5K2 BRD3 HMGN5 AKAP8 VDAC2 BDP1 NAF1 RAD18 HNRNPD FNBP4 CLIP1 RBMXL1 NHERF1 TBC1D4 MAP2K2 RSL1D1 CDK16 PDXDC1 RCN1 PTPN7 NDRG1 PI4K2A ACOX2 SCN11A SETD1B GPALPP1 TRIM28 CRTC3 ZC3HAV1 CBX1 SERBP1 MCMBP POGZ SH2B2 UBE2M TAGLN2 CANX RIPK3 UBR4 DHCR7 SMC3 WNK1 WDR27 EBAG9 DEK STT3B BAZ1A PCNT CDCA7L ARPP19 PIKFYVE WDHD1 ATRIP MAP2K1 RAB3IP ENGASE NSMCE1 CDC42BPB UBL7 CEBPE FKBP15 PANK2 PIAS1 PLEKHF1 EPB41L3 NUSAP1 LMNA VPS13D DMXL2 PPIL1 FBXL20 RPL24 HP1BP3 IK KIF5B CSNK1D KIAA1217 SETMAR MTDH RFFL MAD1L1 HMGB2 CTR9 HSP90B1 BCOR LMO7 PHF8 PUS1 MYSM1 FER MAP9 NMD3 MPP7 BIN2 CCDC102A PHAX ZC3H15 RNASEH2B PDS5B AGFG1 DDA1 DCTN4 USP15 MAP7D1 NUMA1 MEIS2 SYNE2 DCUN1D5 ANAPC1 TSLIG2 SGK3 ZRANB2 HMGCS1 GPN1 THUMPD1 OFD1 H1-10 HNRNPAB JUN USP19 RAD9A KSR1 EPRS1 TRAPPC10 ELOVL5 TRMT10A OSBPL1A NXF1 KIAA0930 COL15A1 BIRC6 EIF4H CTBP1 KAT5 SCAF1 NLRP12 EDC3 AATF METTL3 GRP PCM1 KANSL2 USP10 SUPT5H BCL11A SIAH3 TRIM25 FLCN CSRP1 RSRC2 BOP1 PRP4K EPPK1 SSBP3 NUP88 HNRNPC HECTD1 ATF7 DCP1B SNIP1 NUFIP2 SAP30 TSC22D4 AP3B1 LYL1 SIK2 DIP2B CYP7B1 C6orf47 VRK1 SCARF2 CBL PRDM2 H1-4 PIMREG MRPL45 PDLIM4 CDK2 SF3B2 F8 FRA10AC1 HBS1L MORC3 RBM14 HNRNPA3 EPS15 HNRNPA0 RAD54B LIG4 SSB SMARCA5 ARHGEF18 TNIK RAD50 DENND3 SKAP2 ABCF2 NBN ZC3H13 PATL1 DIP2A ATF2 ZC3H11A RPA1 ATP2A2 CCNK ATE1 NFRKB PAK4 DCP1A EZH2 MAP3K21 METAP2 VGLL4 SLC26A2 DENND4A CEP135 PLEC WDR44 ARL2BP SAFB2 METTL15 NCBP3 LCOR MEF2A MED1 OSBPL11 BET1 CALM2 C9orf78 PPP1R35 TIMM50 MAP3K7 COPB2 ADAR NAGK SLTM DEF6 PDIA3 LSR MYH10 VIM ANXA2 TIGD6 MEN1 SUZ12 EEF1A1 AGTRAP TLE3 NIBAN1 CCNY ESF1 MCM7 POLR1A TERF2 TTC7A ZBTB4 N4BP3 PRRC2A CHMP2B OXR1 TFEB EGLN1 CLEC16A STK11IP CIB1 SAMD10 PAICS CCDC82 BABAM1 APC GPR50 PPP2R2B LMNB1 CPSF6 ARHGAP1 RAB8A KMT2A TUBB2B NHSL1 LEMD3 ALDH18A1 GPBP1L1 KLC2 SSH2 DGCR8 RNF115 CCDC88B CD2AP PHF3 GMIP STK11 SH3BP1 SAMD1 CDCA7 FAM169A SCML2 ZNF703 WDR20 CTTNBP2NL SDE2 GSTCD NUCLEOLIN PCNP MBD2 SIN3A IGSF1 KIDINS220 CCNYL1 ASPSCR1 CDK9 ARHGAP35 MRS2 PPP6R3 FOXJ3 GPS1 MAST2 BCCIP CTNNA1 SRRT RAI1 SBNO1 ANKRD17 CNOT2 RFC1 LASP1 RPS27 NOC2L LYSMD4 STAG2 MPHOSPH8 TFIP11 EPB41 SPECC1L TANC2 DCAF12 SPTBN4 MARK2 KDM5C EMD RRP12 TCF20 DNAJC2 BORCS6 DCLK1 CDKN2AIP RALGAPB KANK2 GLCCI1 HEATR1 OSBPL8 MYL12B DKC1 NPM1 IPO5 ILF3 EHBP1L1 HNRNPU NUMB DOT1L ARHGEF7 ACO2 APEH DNMT1 DBNL GATAD2A SNAPIN TTK HDAC5 USP20 C9orf40 NEXN CAMSAP3 DNAJC1 NACA RRN3 ATG9A HNRNPL TMX4 OSBP RIOK2 TRIM24 EHMT2 HMOX1 SSRP1 CNOT4 HDAC2 SCRIB ADD1 MEF2D THAP9 FLII YEATS2 SH3KBP1 RBM25 AMPD2 DPF2 RCSD1 CNOT12 NOP56 CTNND1 ZNF326 STEAP3 UFD1 DND1 XRN2 SRGAP1 MBNL1 INTS15 EXOSC7 PSMD4 TTC33 RPTOR ERCC5 PLEKHA7 MPHOSPH9 EXOSC9 SLC1A2 PPP1R26 RBM17 PGAM1 CEP170 SPEN MSH6 PPP2R5E ICE1 RPAP3 NUDT12 CPSF2 MICAL2 CETN2 RALBP1 G3BP1 PFKFB3 MDN1 SPTBN1 WDR87 NOP2 KPNA3 PPIL4 PPP4R2 SRRM1 CDK7 ELAC2 HEXIM2 SLC35A5 ILRUN GART DYNC1LI2 IFI16 PAG1 PA2G4 TIPIN VCL NFIC PRKCB GTF2E2 GOLGA2 PCOLCE CIZ1 STIM1 CAMK2D EEF2K NT5C PAXBP1 ZYX SRRM2 LRBA RAD21 NUP50 PHC3 GIT2 MED12L FYB1 PPA2 VCPIP1 RBM33 ELF1 YBX1 SEC22B OGFR KMT2C FAM241A MYB RAB11FIP2 TBC1D2B FRY UCK1 NFATC3 PPP1R9B ARRDC1 FANCD2 ATP1A1 KLC1 TCEA1 EIF4G1 HIP1R SGTB MCRS1 SNX12 CSTF3 HSP90AA1 MOB1A EPN1 HOXA5 NRBP1 UBN1 NAA10 SRSF6 SLC39A3 USP14 SAMHD1 RPLP0 AKIRIN1 EHD1 MRGBP PUS7 DBN1 TATDN2 OTUD5 CCNL2 CCDC9 ECE1 ARFGAP2 BMI1 ARHGAP15 RBPJ NUP93 DYNC1H1 PDE8A HACD3 TMC8 IRF2BP1 CD2BP2 WASHC2A SH3BP2 SLC25A32 SMC4 PTPN1 RPS6KA4 EIF3CL DOCK7 MTFR1L DDX21 KBTBD11 GTPBP1 RETREG2 OGA KIF3C VPS13C DENND4C N4BP1 BAG3 PDCD4 PGM2 NR2C1 IFT70A PTGES3 CAVIN4 INTS13 KHNYN NIN DDX41 CDC20 STK10 AFDN TACC2 MCM6 ZC3H18 TOMM22 SCAF11 TRMT10C STK26 INPP5F PCBP1 NDE1 SRSF4 OXSR1 EEF1D R3HDM1 ARHGEF6 BPTF DHX16 NAA15 GTF2F1 NUCKS1 EIF4EBP2 AMOT PRKAB2 RFX8 NSUN2 KCNH1 VRK3 HOMEZ ARFIP1 TP53BP1 FAM53C IQCB1 GPATCH8 CCT3 ZNF687 WDR70 DDX24 ADAMTS18 PRDX4 LSM14A APBB1 BLTP3A ERCC6 OSBPL3 PNN CCDC50 SMARCA2 PTPN12 PRPSAP2 ZC3H4 BRCA1 HS3ST2 KLF3 XPO1 DSN1 KIAA1143 PGM2L1 SMCR8 AHNAK2 SUCLG1 ZNF24 PRKCD ARID1B PRKAB1 TJP2 CCDC9B PPP1R7 TP53BP2 TBC1D10B HADHB ZNF267 JUNB BICD2 ARAF RLBP1 MARCKSL1 NAA35 LRWD1 KDM5A DDX5 PPFIA3 PRKAG2 SLK MDC1 SNRNP200 MAP2 ZEB1 MPHOSPH10 AFF4 SLC29A1 PSD4 STARD3NL LSG1 CEBPZ STRN4 ABL1 EIF4EBP1 AP3S1 RBSN MCM3 MYO18A COL9A1 HIVEP1 USP24 RAI14 GAPDH ARID3A TUBB4B GTF2I CDC42EP4 BUD23 RABGEF1 SNUPN SCAF8 CLASP1 RPS14 SETX L3MBTL3 HMGB1 RAF1 CAMK2G CEP350 ST6GALNAC3 KRI1 PRKAR1A SPINDOC PRKRA ETF1 LYSMD2 KDM3B CTPS2 PPAN ATPAF1 CHTF18 REV3L DENND1A COL14A1 ZMYM4 CEP112 HDGFL2 SAFB RREB1 RIC8A LARP1 CHD4 RBBP5 DOCK5 RBBP6 PPIG MVB12A ACD CHRAC1 TASOR2 AKAP12 CERT1 MAP7D3 RSF1 KCNMA1 LCP1 HCK CIRBP EIF4B ARFGEF1 SKI C8orf33 SF3B1 CCDC88A PDHA1 SON ZEB2 ESYT2 EI24 PELI2 TBCB NIFK SUV39H2 PAPOLA BCR SH3PXD2A ARHGEF11 BRWD1 CORO7 UTRN ACTR5 PBXIP1 HEATR5B ALDOA PHKA2 MTA2 MKI67 ABCF1 JADE3 RER1 ARHGEF2 ARRB1 DOK1 CTDSPL2 SP110 ARHGAP12 APOBR SCFD1 AAK1 PPP1R12A SFPQ MYO1E GIGYF2 CTTN NUF2 ADAM17 TNRC18 IMPDH2 CHD9 VASP SYNRG SACK1H CABIN1 CAVIN2 CBX4 OTUD7B ANGPTL2 LCP2 PSTPIP1 NHSL2 ST13 EIF3A BCL9L LHFPL6 PYCR1 U2SURP VAMP4 PDE3B LY75 GLE1 CTNNB1 AKAP13 APIP RABEP2 PBDC1 FAM193A NKAP DDX54 SGSH USP34 CCDC6 ABRAXAS1 MED15 GOLGA5 MFHAS1 EIF3G PRKAR2A EIF3B WASHC2C ANKLE2 RADX C16orf54 KTI12 FGA KIAA0319L RAB44 HTATSF1 NONO RNF8 IRAG1 SLC35H1 MECOM C11orf68 RBMX NAP1L4 PJA2 SLC12A6 NUP188 DYNC1LI1 EDC4 PDPK1 EPN2 TASOR EIF3H SLC4A7 SLC1A3 HTT MED12 PHKA1 DOCK2 TAF3 RBM5 TAF12 HIRIP3 BLOC1S3 EIF5B CAAP1 SGTA RBMX2 PRMT6 ERC1 SEC16A PRR12 WIPF1 KDR RAB7A NBEAL2 EIF4A3 KIFC1 DIRAS2 TOP2B EIF4G3 HNRNPH2 NAV1 EBF1 LARP6 MAPT MYH9 SMARCAD1 CNOT3 GPATCH11 CEP170B STX16 CCNT1 XRCC6 POLR3GL MEF2C RNF20 ARFGEF2 NIPBL MICALL2 RCC1 EML4 GFI1 SZRD1 CUX1 KLHL12 BACC1 LRPPRC RBBP8 TLE4 HSF1 C2CD5 CDC42EP1 EXOC6 RBM12 ZC3HC1 ASCC2 HACD1 ACTA2 PLCD1 FOXP1 DDX51 CDC42EP3 TRAFD1 CCDC43 MARK3 SUV39H1 SRSF11 SETD1A RASAL3 EIF4ENIF1 TRIP10 CAPG NAA30 PUM2 HRH4 KIF1B SUB1 TERF2IP PRDM10 EIF3J DCTN1 FAM76B LEMD2 DTD1 PML INA RPS6KA1 TRMT1L BCL7C ACIN1 CASP8AP2 CDV3 CHAF1B TAF6L CDCA8 ABCC5 BBX NAP1L1 RPS23 SRPRB MCM3AP SH3BP5L ARID4B RRP1B CD151 SALL1 FASN PALM2AKAP2 KDM2A OGFRL1 WDR75 CCAR1 OSBPL9 SMARCA4 UBR7 NUP210 ATG16L2 SDAD1 TOP2A PARVA KDM1A RAVER1 PABIR2 RIF1 RTF1 LIMA1 DERL1 CLPX VDAC1 MAGED2 USP37 GLOD4 BICC1 COPE TFPT KHSRP PSMB9 DDX42 RPS3 BAZ2A KHDRBS1 MED24 HLCS EHD4 STRIP1 BCKDHA COX4I1 AKAP8L BRSK2 GRB10 KRABD2 SNRNP70 RILPL2 SNN C1orf52 MAP4 TXLNA EPB41L2 XRCC5 CCNL1 DNAJB6 TSSC4 SFSWAP BNIP3L PTRHD1 DNTTIP2 TNRC6B PFAS PABIR1 HCFC1 POLM MBD3 MTRR MCM9 ZNF609 RBBP7 APLP1 NSFL1C C2CD4C TICRR TUBB3 CWF19L2 ATRX PTMA TFG BOD1L1 NKTR RPL26 SLC25A46 FAM124A NCOR1 PTK2B SIPA1L1 RPRD2 PLRG1 KIAA0586 MAP3K3 JPT1 ANKRD27 BMS1 CDC73 CMTR1 BCL7A CCDC51 PDIA6 UBE2J1 GALK2 PI4KB EIF4A1 EEF1B2 MPZL1 KCNAB2 IQGAP3 PRRC2C RING1 IL2RG EIF1AD DEPDC5 IGF2R NCAPH GYS1 MPP1 TBC1D5 NFXL1 SENP6 LRPAP1 CCDC86 GTSE1 FIGNL1 GATAD2B FKBP5 ARHGEF5 PTPRC FLNA NMT1 HSPB1 SNTB1 PAXX EHBP1 PPP1R2 SYDE1 SIRT1 MAP3K20 NOL9 HNRNPH3 REEP3 HSPA4 NES LEO1 CAT STRN IFT74 RRM2 MCM2 GOLGB1 TRERF1 AURKB SESN2 HNRNPUL2 LMNB2 APPL1 LRRFIP2 SET MYCBP2 TRA2B TRIP11 CGN CSRP3 CAPRIN1 UNCX MCM4 IKZF1 DUS2 DYNC1I2 PRCC STK25 UBXN4 ATG2B C2CD2L UBAP2L BAG2 DHX9 C1orf174 AIMP1 ELMO1 PDAP1 JUND HNRNPLL DOK3 PARP6 MPRIP QRICH1 AP3D1 RNF213 WBP11 OTUD4 HSP90AB1 PAF1 DDX1 CAPN14 LBR TPR PHC2 H1-3 TLE5 PHRF1 MFAP1 SACK1B MRPL16 PDS5A PDE4DIP PTTG1 NCAPD3 KIF13B GEMIN5 CDK12 IRF2BPL DHDH QSER1 TOR1AIP1 TOM1L2 CHERP TFAP4 FAF1 CNOT1 GBF1 BRF2 CRACR2A GFPT1 TMOD3 AFF2 RB1 ATP13A3 FKBP4 FGD5 TPX2 CLSPN PDE4A FCHO2 CBLL1 UNC45A CARMIL1 KCNAB1 DNAJC5 COL5A2 ARHGAP17 EIF2AK4 CREB3L3 AXIN1 GTF3C1 GTF3C2 BCLAF1 HECW1 SLC9A1 VIRMA RTN4 HOMER3 PDZD8 ZNF148 PLA2G4A PNKP SPTAN1 MVB12B YRDC EIF5 MAVS SLC4A1AP RCOR3 FAT1 RANBP3 RAB11FIP5 ATR FMNL1 STMN1 EIF2B4 NDRG3 CAMSAP1 RAP1GAP ERICH1 ACTB HDGF LUZP1 BAD TBC1D1 NSRP1 CALU ARMC1 DCAF8 EEF2 SNX17 FIP1L1 BNIP2 ACTR8 H1-5 API5 KTN1 ABI1 BRD9 NOB1 MRPS31 ANLN ARHGAP5 RBM27 SH2D1A VPS50 FAT4 PXN SMG9 PBRM1 USO1 FXR2 PUM1 TRA2A LIG1 SCAF4 HMSD MIA3 CTU2 SPECC1 DUT NOP14 USP47 PDE4D PRRC2B DDB2 UBR5 PURB CDK11B PFKL PSMD2 EXOSC1 ALS2 NUP153 SOS1 MGA GAK DDX55 PRKCSH NCOR2 CEP95 HNRNPF IQGAP1 CUL4A SMARCE1 MAP1B SETD2 KATNA1 MAP1A TRAPPC12 RERE RNF2 CXCR1 ASMTL RBM15B BSG CENPF TUBA1A DHX57 RBM10 PPHLN1 RHBDF2 NOL8 PSMD1 ATRN HHLA1 NCOA2 IRS2 NUB1 FOXK2 CDCA5 ATXN2L MYO1F PPP1R12C CDK17 NOLC1 ATP2B1 DLG1 SKA3 LRMDA CLASP2 CEP295 PRORP MIDEAS TACC1 DOCK10 NFKBIE IRF2BP2 ZMYND8 LRCH3 CTNNBL1 STK4 DAXX KANK1 CENPC WIZ HNRNPH1 SEC62 MATR3 VPS4B FAM91A1 SCYL3 MYBBP1A PIP4P1 CKAP2 MAPRE2 NFATC2IP GAPVD1 PSMA3 NUTF2 SLAIN2 DOCK8 KIF4A H4C1 RPLP2 MICAL3 RUNX3 UNG TAB2 RIMKLB CHAF1A WDTC1 TAF2 BAZ1B DPYSL4 GPI HDAC1 HNRNPM ARHGEF1 MTA1 HSPH1 PTPN13 TAPBP UCHL3 KLC4 PRAM1 TCOF1 FAP GPSM1 LDB1 TRPA1 GRK2 ADD2 MYBL2 AKAP17A NDRG2 WAPL MTOR CAP1 TBC1D15 PARG ARHGAP45 CLN3 NCKIPSD TAOK3 KIAA1671 TTN DNAJC12 ELAVL1 CAMKK1 TJAP1 PIAS2 USP8 UHRF1 CFTR LAS1L ABCC4 PHACTR2 ABLIM1 ANKS1A RAB11FIP1 FRMD4A MEPCE TMEM131 PKM SUPT20H PKP2 RAPGEF6 PHIP PARP1 ARID1A PDHX MACF1 DNAJC9 BRAF DDI2 THOC2 SPTLC3 TYRO3 MACROH2A1 CAD KLRG2 SP3 SNW1 FAM177A1 BAG6 NCOA3 AHCTF1 STOML2 TRAPPC9 SIK3 NCK1 ABCE1 PPIE TPD52L2 ARID3B YTHDF2 PRKCE CDC26 DNAJA3 PARD6B HELLS HSPD1 HNRNPA2B1 MYRF PWWP2A ZNF318 ACTL6A GLI2 TLN1 MAK16 FOXO1 PAGR1 IRS4 DNMT3A RANBP2 KCTD20 CDK13 LIG3 PITPNM1 HS1BP3 WDR43 TMEM87A CRTC1 TMPO HUWE1 LUC7L2 IL16 NSD2 AKAP1 MTMR6 RCOR1 ATXN1L OCRL ELMO2 DIS3 CLNS1A USP39 NELFB OCIAD1 NASP RALGAPA1 UBA6 PPP4R1 BUD13 BMP2K THRAP3 LRRC47 HDLBP LRCH2 LIX1L WRAP53 RRAGC POM121 TUBB2A PPFIA1 CHTOP
Column: ijbsv13p0748s2.xls-Supplementary_Table_2-2-Supplementary_Table_2-2_PRKD3_phospho-dataset
Caption: Supplementary Table 2  Click here for additional data file

Genes (19): YWHAQ IQGAP1 CDK2 ELAVL1 GTF2I RAP1A HSP90AA1 BRCA1 SMARCE1 RPS6 FN1 SIRT1 DDX5 UBC HDAC1 DDX17 HNRNPU TSC2 HDAC2
Column: ijbsv13p0748s11.xls-Supplementray_Table_11-2-Supplementary_Table_11-2_Summary_of_hub-nodes_in_PRKD3_network
Caption: Supplementary Table 11  Click here for additional data file

Genes (30): SUMO1 HDAC2 HNRNPU BRCA1 UBQLN1 HSP90AA1 EEF1A1 APP HDAC1 HDAC5 HSPA9 HNRNPA2B1 PPARG TSC2 MYC ELAVL1 DDX17 IQGAP1 G3BP1 CDK2 TP53 FN1 HNRNPH1 RAP1A UBC XIAP GJA1 GTF2I YWHAQ RPS6
Column: ijbsv13p0748s11.xls-Supplementary_Table_11-3-Supplmentary_Table_11-3_Interactions_between_hub_nodes_of_PRKD3_network
Caption: Supplementary Table 11  Click here for additional data file

Genes (34): EEF1A1 UBQLN1 HNRNPU BRCA1 MYH9 PPARG DDX5 YWHAQ CDK2 XIAP HNRNPL DDX17 HNRNPA2B1 SUMO1 SMARCE1 GJA1 GTF2I HSPA9 IQGAP1 TSC2 HNRNPH1 MYC SIRT1 RAP1A ELAVL1 HSP90AA1 HDAC1 TP53 G3BP1 KRT14 APP FN1 HDAC5 UBC
Column: ijbsv13p0748s11.xls-Supplementary_Table_11-3-Unnamed_1
Caption: Supplementary Table 11  Click here for additional data file

Genes (339): NSF PDCD2 BRCA1 RAPGEF1 UBC DPF1 HDAC5 KRT36 DCAF11 TFE3 BCL7C NAA38 RAPGEF5 ACTB HNF1A MAPK1 DAPK1 SMARCD3 PTP4A3 BAZ1B SH3GL2 CDK11A SRC WDR3 RHEB KRT85 VAMP2 WARS1 USP43 EZR RAP1A SIRT1 KDM1A DGKI KRT82 CAV1 NPLOC4 SMARCD2 ACTL6A SUZ12 CDKN1B HSPA8 RGL4 RB1CC1 TSC2 RCOR1 TK1 RAB1A BCL2L11 ADSL FOS NUCB1 TRIP12 BRD7 GTF2I TRAF6 CTPS2 VHL RPL28 HERC1 SUMO2 MYH9 YWHAZ STAT3 GSTK1 CCNA2 DLAT GANAB MAPKAP1 YWHAE ZMIZ2 HSPA1B STUB1 RAE1 COL15A1 TAB2 SFN LRRN1 NEK1 BMX GNB1 RASSF5 C4BPA TMEM150C BANF1 MEPCE PAM MECP2 NR3C1 OTUB2 ALPP USF1 CHD7 JAK2 YWHAH AR RELB AP4S1 LGALS1 BRAF PBRM1 TERF2IP GABARAPL2 KRIT1 PRMT5 SNX10 INPPL1 RUNDC3A EXOC6 TOPORS CCNB1 CHAF1A CARM1 GATA1 YWHAG SLC3A2 RAD23B MAGEA6 APBB1IP CANX DISC1 SRF NR4A1 GJA1 ZDHHC23 TBC1D7 RBBP5 RAB5A NFKB2 ILF3 EEF1A1 RAPGEF3 CDKN1A ATF6 PRKG1 RAPGEF6 HSP90AA1 VCPKMT KRT35 TNIK MAGI3 YWHAQ IKBKG NTRK1 SIN3A RALA POLR2A PPM1G ZNF254 PGR TFAP4 METTL1 HMGXB4 BTK MYC GSK3B PHF21A USP7 CALM3 SRRM1 FAF1 SMARCA4 PDE6D STAT1 CBX4 ZNF479 CCND1 HMGB1 SKA2 BCL6 MAPK4 SRPK2 ESR1 RAP1GDS1 CHD4 RPS6KA1 KRT31 CCDC190 CYLD UBE3A ARID2 CDC37 YWHAB PPP1CA TRIP13 IKZF1 LRRC45 PIN1 UFD1 CDK1 FOXO1 NCOR1 GNG12 FEN1 ELOA BIN1 SUGT1 PLK1 ARHGEF1 LONP1 VCPIP1 HDAC3 S100P MTOR VCP FADD APP PPP2R1A SMARCAD1 PHF2 SRRM2 RAB24 H3C15 NR4A2 TNFRSF10C PDHA1 TRIM33 TLCD3A CUL4A CCND3 PLCE1 RGS14 RICTOR SMARCD1 CCNE1 SMAD2 NOX5 SLU7 AXIN1 MLST8 KRT33B PSME3 PRKAA1 PRKDC MAP3K3 PPP2CA PLAA TOP2B MAPK12 DVL2 MYH3 LGALS3 HSPA4 HNF4A RAPGEF2 KMT5C RAF1 SMARCA2 ARID1B LCP2 SNRPF FAS LOXL4 MTNR1A RARA STX7 NR0B2 SMARCB1 BRMS1 H3-4 RALGDS SUMO1 HDAC2 ITCH RADIL CAND1 REST STAT2 ARID1A IGBP1 SMARCE1 PHAX ESR2 PSMD4 TIGAR NEDD4 PRRX1 CHRNA5 RNF32 SIN3B LNX1 RAP1GAP S100Z ARF6 GDI2 RBSN CUL3 CDK2 SNRPN PATJ UBXN6 AKT1 SMARCC2 PCLAF MYCBP2 VPS35 PRKD3 DPF2 SMAD1 FBXW5 APOE FTSJ1 AGER GRB2 SIRT7 MAPK3 RAPGEF4 ELAVL1 GDI1 AFDN DNAJC8 TSC1 KRT27 POU2AF1 HNRNPH1 ECSIT ASPSCR1 NOS1 HDAC1 KLF1 CDC42 CCND2 SRSF9 PHF10 MAST1 S100A1 HNRNPM TAF1 RAD23A PRPS2 SMARCC1 AP1M2 PTK2 NCOA1 FN3KRP NUDT3 CBX2 PON2 MOK
Column: ijbsv13p0748s8.xls-Supplementary_Table_8-Unnamed_1
Caption: Supplementary Table 8  Click here for additional data file

Paper: PMC5485630 (part 2 of 2)
